Paper: PMC5517520 (part 1 of 64)
Source: Rummagene, which extracts columns of genes from supplementary tables. Genes are given as human symbols even where the study used another organism, and not in the table's order.

Column: 41598_2017_5960_MOESM4_ESM.xlsx-Supplementary_Table_4-Unnamed_1
Caption: kinase substrates from PhosphoSitePlus6, we generated high, medium and low stringency consensus motifs for 3**4**  Supplementary Table 4
Genes (7): C2CD3, USP4, BCAR1, MUC16, SUPV3L1, PADI3, FOXI2

Column: 41598_2017_5960_MOESM4_ESM.xlsx-Supplementary_Table_4-Unnamed_2
Caption: kinase substrates from PhosphoSitePlus6, we generated high, medium and low stringency consensus motifs for 3**4**  Supplementary Table 4
Genes (8): WWOX, AKT2, AKT1, TNK2, KDM3A, AR, WASL, WAS

Column: 41598_2017_5960_MOESM4_ESM.xlsx-Supplementary_Table_4-Unnamed_3
Caption: kinase substrates from PhosphoSitePlus6, we generated high, medium and low stringency consensus motifs for 3**4**  Supplementary Table 4
Genes (13): SRRM3, SELENON, AKT1, H2AB2, FOXO4, H2AB1, PTGDR2, ZC3H18, LRRC26, SRRM4, ITPKB, PNISR, NKAPL

Column: 41598_2017_5960_MOESM4_ESM.xlsx-Supplementary_Table_4-Unnamed_4
Caption: kinase substrates from PhosphoSitePlus6, we generated high, medium and low stringency consensus motifs for 3**4**  Supplementary Table 4
Genes (28): DGKK, NCBP3, MAST1, CNKSR3, PRP4K, AKT2, DDX46, RNPS1, PARP2, SRSF6, HTR2A, CHERP, SCAF1, ZC3H18, KCNN2, LRRC26, PNISR, QRICH2, CLK2, MPHOSPH9, SRSF4, SON, CLIP3, SRRM4, SRRM2, CDK13, ARL6IP4, SRSF2

Column: 41598_2017_5960_MOESM4_ESM.xlsx-Supplementary_Table_4-Unnamed_5
Caption: kinase substrates from PhosphoSitePlus6, we generated high, medium and low stringency consensus motifs for 3**4**  Supplementary Table 4
Genes (7): AKT3, TBX3, AGO2, BRAF, GSK3B, GJA1, PNISR

Column: 41598_2017_5960_MOESM4_ESM.xlsx-Supplementary_Table_4-Unnamed_6
Caption: kinase substrates from PhosphoSitePlus6, we generated high, medium and low stringency consensus motifs for 3**4**  Supplementary Table 4
Genes (9): SFPQ, PTPN11, STAT3, VASP, GRB2, ALK, SRCIN1, ATIC, PSPC1

Column: 41598_2017_5960_MOESM4_ESM.xlsx-Supplementary_Table_4-Unnamed_9
Caption: kinase substrates from PhosphoSitePlus6, we generated high, medium and low stringency consensus motifs for 3**4**  Supplementary Table 4
Genes (11): CLASRP, REEP1, NKAPL, SRRM2, ZC3H18, RAP1GAP2, CHERP, FAM161B, WAC, SETD2, CYS1

Column: 41598_2017_5960_MOESM4_ESM.xlsx-Supplementary_Table_4-Unnamed_10
Caption: kinase substrates from PhosphoSitePlus6, we generated high, medium and low stringency consensus motifs for 3**4**  Supplementary Table 4
Genes (53): RIMS1, RBM15, MUC21, ARRDC1, HOXD9, PRG4, SRRM2, PDLIM3, USP24, ZDHHC22, IMPDH2, ZMYND8, SLC22A14, NAP1L3, DRGX, PLEC, FAM199X, BHLHE22, AFF3, RNPS1, DIP2A, TANC1, KIDINS220, BAHCC1, SNAPC4, NUP153, SLC25A3, MUC16, E2F4, BRD3, MAP3K2, MUC6, VCF1, NPAP1, GORASP1, TMEM116, TNRC18, SBF1, SPEN, SPECC1L, RLIM, SETD1A, ZFHX3, KANK2, LGR5, NRG2, STXBP5L, MLLT3, NEK10, DACH1, EDC4, MAGEC1, CTTNBP2NL

Column: 41598_2017_5960_MOESM4_ESM.xlsx-Supplementary_Table_4-Unnamed_11
Caption: kinase substrates from PhosphoSitePlus6, we generated high, medium and low stringency consensus motifs for 3**4**  Supplementary Table 4
Genes (5): ARAF, NHERF2, MAP2K2, BAD, MAP2K1

Column: 41598_2017_5960_MOESM4_ESM.xlsx-Supplementary_Table_4-Unnamed_12
Caption: kinase substrates from PhosphoSitePlus6, we generated high, medium and low stringency consensus motifs for 3**4**  Supplementary Table 4
Genes (26): MAPK8IP3, FAM90A26, TMEM230, DDIAS, DOCK3, ABL1, RUSC1, DCHS1, ABCF1, TRIOBP, STAT6, CSPG4, ACVR2B, HOXA5, MRO, DOHH, AHCTF1, POSTN, NFIA, ABL2, CRK, ABCF2, ENAM, VWF, CAT, KIF14

Column: 41598_2017_5960_MOESM4_ESM.xlsx-Supplementary_Table_4-Unnamed_13
Caption: kinase substrates from PhosphoSitePlus6, we generated high, medium and low stringency consensus motifs for 3**4**  Supplementary Table 4
Genes (4): MAP3K6, MAP3K5, MAP2K3, MAP3K15

Column: 41598_2017_5960_MOESM4_ESM.xlsx-Supplementary_Table_4-Unnamed_14
Caption: kinase substrates from PhosphoSitePlus6, we generated high, medium and low stringency consensus motifs for 3**4**  Supplementary Table 4
Genes (10): NOM1, VCX3A, RPAP1, PPIG, LMOD2, ATM, EMSY, VCX3B, CACNA1G, CHD2

Column: 41598_2017_5960_MOESM4_ESM.xlsx-Supplementary_Table_4-Unnamed_16
Caption: kinase substrates from PhosphoSitePlus6, we generated high, medium and low stringency consensus motifs for 3**4**  Supplementary Table 4
Genes (7): AURKA, USP31, PCLO, ASTN1, LCA5, INPP5J, SRRM2

Column: 41598_2017_5960_MOESM4_ESM.xlsx-Supplementary_Table_4-Unnamed_17
Caption: kinase substrates from PhosphoSitePlus6, we generated high, medium and low stringency consensus motifs for 3**4**  Supplementary Table 4
Genes (28): SRSF2, H3-5, PHRF1, H3-3A, KIF3B, PRAG1, CBX2, H3C1, PNN, NKAPL, H3C15, CCPG1, ZRANB2, TXNRD3, FAM53B, SRRM3, ZNF395, H3-4, TCOF1, SRRM4, ABLIM1, SETD2, KIF4A, PPP1R15A, MACF1, SRRM2, SRRM1, H3-7

Column: 41598_2017_5960_MOESM4_ESM.xlsx-Supplementary_Table_4-Unnamed_18; 41598_2017_5960_MOESM3_ESM.xlsx-Supplementary_Table_3-Unnamed_18
Caption: kinase substrates from PhosphoSitePlus6, we generated high, medium and low stringency consensus motifs for 3**4**  Supplementary Table 4
Genes (7): H3C15, H3-7, H3C1, H3-3A, H3-5, TACC1, H3-4

Column: 41598_2017_5960_MOESM4_ESM.xlsx-Supplementary_Table_4-Unnamed_21
Caption: kinase substrates from PhosphoSitePlus6, we generated high, medium and low stringency consensus motifs for 3**4**  Supplementary Table 4
Genes (15): CRKL, SYNE2, OGFOD2, TM9SF4, BOC, RAD52, PLEKHH3, GRB2, RAD51, DMC1, BCR, DIAPH3, EML5, JAK2, NAP1L1

Column: 41598_2017_5960_MOESM4_ESM.xlsx-Supplementary_Table_4-Unnamed_23
Caption: kinase substrates from PhosphoSitePlus6, we generated high, medium and low stringency consensus motifs for 3**4**  Supplementary Table 4
Genes (60): MPRIP, TMEM40, ZBTB4, NPAS1, BCL6B, POU6F2, ACIN1, RLIM, ATXN7, SRRM2, MEIOSIN, E2F4, BRD2, CHD8, FAM193B, NOLC1, CLIP2, MBTPS2, MEX3B, NFE2L1, IL9R, EDC4, PPRC1, PHLPP2, ZNF865, MLLT6, MLLT3, SMAD9, FNIP2, NR1D1, CHD9, RNF126, TTC14, BMPR1B, EPHB6, TNRC18, SETD1A, DACH1, PRR13, RANBP10, EFCAB3, CAMTA2, PRG4, JCAD, ARL6IP4, SHE, KLHL1, CIRSR, GTF2IRD1, KCNMA1, NAF1, ATXN2, PRDM2, HEG1, SMAD1, NKX6-1, SMAD2, SYN2, TSHZ3, PNN

Column: 41598_2017_5960_MOESM4_ESM.xlsx-Supplementary_Table_4-Unnamed_24
Caption: kinase substrates from PhosphoSitePlus6, we generated high, medium and low stringency consensus motifs for 3**4**  Supplementary Table 4
Genes (6): BRAF, EEF1A1, MAP2K1, POLR2A, MAP2K2, EEF1A2

Column: 41598_2017_5960_MOESM4_ESM.xlsx-Supplementary_Table_4-Unnamed_27
Caption: kinase substrates from PhosphoSitePlus6, we generated high, medium and low stringency consensus motifs for 3**4**  Supplementary Table 4
Genes (8): CDC25C, CDC25B, PRKAA2, TUBG2, BRSK1, TUBG1, PRKAA1, BRSK2

Column: 41598_2017_5960_MOESM4_ESM.xlsx-Supplementary_Table_4-Unnamed_29
Caption: kinase substrates from PhosphoSitePlus6, we generated high, medium and low stringency consensus motifs for 3**4**  Supplementary Table 4
Genes (148): NKAPL, PLCG2, SH3BP5, CHD1, PTPRC, HERC1, DRC10, ACAP2, TSC2, RANBP10, SALL1, ANK3, CFAP263, PHF19, PPRC1, IKZF1, BTBD1, NSMCE4A, NOLC1, KIF27, CLASRP, SPATA13, CELSR3, PLEKHA7, FAM13B, E2F4, PPP3R1, ACIN1, NRG2, KIF21B, SMAD5, CHD9, TNRC18, AKAP9, JCAD, RNF126, WWC3, FAM193B, FN1, FAM20C, HRNR, ROBO4, BRWD1, NKX6-1, FHOD3, ZC3H18, ANKS3, NIPBL, PCARE, LMO7, UTP14A, DRC11L, GRHL3, KCNMA1, ARID2, PRDM2, PLEKHG3, TSC1, ZBTB4, NFE2L1, SACK1D, WWC2, PLEKHH2, KCNU1, IKZF3, CPVL, ARHGAP6, PPHLN1, TXNRD2, ZNF638, ZNF865, RIF1, SNX33, ISYNA1, FAT3, RALGPS2, PKHD1, AP3B1, MBTPS2, SETD1A, MED22, PDS5B, BRD3, IYD, G2E3, AFF3, CACNG2, PDE4D, IFT38, CDK12, KIDINS220, PCLO, BTK, ARL6IP4, IKZF2, SRRM2, RNF121, PDE4A, SART1, TMEM40, PCK1, ZFHX4, GREB1, SLC5A2, CDC25B, MEX3B, RLIM, PPA2, FLG, ADD3, BRDT, APH1A, NKTR, FRY, PKHD1L1, BMS1, UTP14C, TRAP1, WDR87, BTBD2, AFF1, HSPB7, EPB41L2, STAT4, SH2D4A, SHE, APC, PPP1R15A, STAT5A, ARAP1, FNIP2, KCNK5, FGD6, CFAP97, KDM4A, PRR22, ATXN7, MXD3, ZRANB2, TNIK, GPALPP1, CACNG8, GAB3, LVRN, GPR176, SPDL1, ZNF83, DSPP

Column: 41598_2017_5960_MOESM4_ESM.xlsx-Supplementary_Table_4-Unnamed_30
Caption: kinase substrates from PhosphoSitePlus6, we generated high, medium and low stringency consensus motifs for 3**4**  Supplementary Table 4
Genes (17): APC, TMC2, DENND4A, GPSM1, EP300, ZC3H13, SCAPER, POLG2, MAPRE2, AFAP1, SYNE1, PCNT, PRDM2, TRIP12, UBAP2L, GPATCH1, BUB1

Column: 41598_2017_5960_MOESM4_ESM.xlsx-Supplementary_Table_4-Unnamed_32
Caption: kinase substrates from PhosphoSitePlus6, we generated high, medium and low stringency consensus motifs for 3**4**  Supplementary Table 4
Genes (28): ANKRD33, GDF15, H2AC4, HDAC4, TNRC18, POMGNT2, HDAC9, SYN3, CCDC80, H2AC14, DRC2, HDAC5, H2AC11, H2AC7, DCBLD1, H2AC12, NUMBL, NOTO, ADORA2A, SDHA, RPS19, MATR3, NUMB, SRCAP, NYX, HDAC7, SCAF8, RBBP8NL

Column: 41598_2017_5960_MOESM4_ESM.xlsx-Supplementary_Table_4-Unnamed_34
Caption: kinase substrates from PhosphoSitePlus6, we generated high, medium and low stringency consensus motifs for 3**4**  Supplementary Table 4
Genes (129): MAPRE2, BCL6B, TMEM40, RFXAP, SERTAD4, FCHO2, SETD1A, TRIM24, SRRM1, HIVEP3, MBTPS2, ZFP36L2, KLF4, RNPS1, FAM133A, GOLGA7B, POU4F2, NRG2, CHPF2, PNN, HSPB7, PLEKHA4, CDC25B, PPRC1, CLASRP, E2F4, MYO18A, RLIM, CHD8, MLLT3, QPCT, STK33, HDGFL2, SRRM2, STAC2, OLIG2, SNAPC4, CAPN15, NOLC1, AMMECR1, ING4, JARID2, CHD9, TENT4A, FAM193B, PGAP1, BRD2, CBX2, ARHGAP9, ARHGAP33, ZNF865, BICRA, POU2AF1, SCAF1, CSF1R, PPIG, SOX11, TUB, NKX6-1, EDC4, HIRIP3, SRC, CORO7, ZCCHC10, ATN1, CIRSR, KIF3B, CDSN, ATXN7L2, ARL6IP4, RBM15B, ANKRD35, RNF126, BRDT, EEPD1, ACIN1, CFAP97, BRD3, CAMK2A, NCKAP5L, IRS2, RANBP10, CEBPB, KLF12, NAP1L3, WWC2, KMT2A, ZC3H3, NAF1, CWC22, TNRC18, NPAS1, KDM5B, SZT2, EAF2, MEIOSIN, CAMSAP3, AFF2, PCIF1, APC2, AFF3, LRIG1, ZNF318, ZBTB4, JCAD, CKAP4, PRDM2, AKAP17A, SPATA20, BRWD3, NEK10, NFE2L1, DACH1, PHLPP1, MUC4, ELF2, PTGER1, NPAS3, STAG3, HEG1, SHE, KCNMA1, SALL2, APC, BEND7, WWC3, UNC93B1, MEX3B, LZTS2

Column: 41598_2017_5960_MOESM4_ESM.xlsx-Supplementary_Table_4-Unnamed_35
Caption: kinase substrates from PhosphoSitePlus6, we generated high, medium and low stringency consensus motifs for 3**4**  Supplementary Table 4
Genes (68): LRRFIP1, CAMK2B, SH3BP5, CCNL1, MAP3K1, ANKRD24, NUP62, CDK11B, SYNRG, SAMD4B, BIN2, CD164, GDF7, MAGEB10, POU6F2, POM121C, SHROOM4, MUC2, COL20A1, CCDC92, TCF3, PHF2, TNRC18, RSL1D1, MUC5B, BRAF, SNAP91, FGF5, QTRT1, HIRIP3, SAP30BP, NUP58, CIC, MIDN, TMEM131L, SOX11, ANK3, TNXB, CDK11A, TOP2A, MUC5AC, IGHMBP2, CIPC, TRIM71, POM121, ABCF2, MUC19, TSC22D2, BPTF, TNRC6C, ADGRL3, TCERG1, ZNF469, AFF2, POU2F1, SALL2, ZSWIM6, TNKS, SERAC1, KIF1B, CBARP, HUWE1, SDC3, SAMD4A, HMGCL, MTOR, NRG3, CELSR2

Column: 41598_2017_5960_MOESM4_ESM.xlsx-Supplementary_Table_4-Unnamed_37; 41598_2017_5960_MOESM3_ESM.xlsx-Supplementary_Table_3-Unnamed_37
Caption: kinase substrates from PhosphoSitePlus6, we generated high, medium and low stringency consensus motifs for 3**4**  Supplementary Table 4
Genes (6): BAD, CAMK2B, CAMK2D, STAT1, OCLN, CAMK2G

Column: 41598_2017_5960_MOESM4_ESM.xlsx-Supplementary_Table_4-Unnamed_38
Caption: kinase substrates from PhosphoSitePlus6, we generated high, medium and low stringency consensus motifs for 3**4**  Supplementary Table 4
Genes (10): NUMBL, RIPK4, NUMB, CDKN2AIP, ARMH4, SIK2, CAMK4, CREB1, DVL2, BRD3

Column: 41598_2017_5960_MOESM4_ESM.xlsx-Supplementary_Table_4-Unnamed_39
Caption: kinase substrates from PhosphoSitePlus6, we generated high, medium and low stringency consensus motifs for 3**4**  Supplementary Table 4
Genes (10): PRKAA2, CAMK4, R3HDM1, BRPF1, CAMKK1, BRSK2, PRKAA1, BRSK1, CAMK1D, CAMK1

Column: 41598_2017_5960_MOESM4_ESM.xlsx-Supplementary_Table_4-Unnamed_42
Caption: kinase substrates from PhosphoSitePlus6, we generated high, medium and low stringency consensus motifs for 3**4**  Supplementary Table 4
Genes (18): ACTL9, SRRM2, KLF12, TMEM131L, REV3L, KDM4C, AKAP12, PNN, PPRC1, TXNDC2, TAF1, NOLC1, NKTR, CHD9, TIAM2, NHSL3, SOX11, CDC7

Column: 41598_2017_5960_MOESM4_ESM.xlsx-Supplementary_Table_4-Unnamed_43
Caption: kinase substrates from PhosphoSitePlus6, we generated high, medium and low stringency consensus motifs for 3**4**  Supplementary Table 4
Genes (173): COL2A1, FAM47C, WIPF3, NKX1-2, FYTTD1, RALGDS, COP1, GAS2, FAM114A1, FOXC1, RGL3, TRARG1, EVL, WIPF2, MAST1, JMY, HR, EPOP, DLG5, CCND3, RSBN1L, TRIL, ADD3, MTCL3, ATF5, NFKB2, MYO15A, TSC2, WASF2, CCDC177, NACA, CDK1, DOK2, PRDM2, GRB10, TMEM132A, CLEC16A, HS3ST4, INSM2, SH3BP1, FAM47A, COL16A1, PAXX, PIK3C3, KDM6B, BRI3BP, MAPT, KNDC1, ZXDC, ZC3H4, BTBD1, ZBTB2, PLEKHA6, RTEL1, XIRP1, SHANK3, DDIT4, HCN2, COL14A1, PRR12, FBXO10, DOC2B, NKX6-1, PRG4, ADD2, NCCRP1, RARB, SYMPK, ROBO4, TPRN, CIC, PRR7, SSC5D, CD46, PRAG1, P2RY2, CNPPD1, SCYL2, SORCS2, CNGB1, EIF3F, TNRC18, CASKIN1, PPFIA1, IER5L, ADAMTS7, PROSER3, CELSR1, NR4A3, SP8, RCSD1, DOT1L, ZNF526, MICALL2, BIN2, DOP1B, MTCL1, DYSF, SCAF1, PPP1R37, PPP1R18, PRR14, MICAL2, ARHGEF15, OXR1, KLF16, AEBP2, CXCL6, FMNL1, ZBTB4, APC, LIG3, WDR62, KIF21A, HOXB2, PRRC2C, MARCO, ZNF318, PPP4R3A, TOR4A, TTC9B, CDKN2AIP, TRIM33, COL7A1, PLEKHG1, REXO1, SRRM2, SMTN, ADGRF3, CHRNA3, TENT4A, DMWD, TNKS, KMT2B, RNPS1, ASAP3, SCARF2, DOCK1, TMEM245, IGFBP6, LAMP1, TCEA3, ACBD3, SRCAP, ARHGAP4, PPP2R5B, SYNJ1, KLHL1, PRR36, MAP3K11, MAP7D1, MLXIPL, ZC3H18, FHIP1B, SLC34A1, MMP21, PHACTR3, KSR2, PABIR2, PDZD4, FAM117A, ARHGEF40, ARHGAP33, PKD2, CORO7, COL4A3, NBEAL2, ZIC5, SPEF2, KIFC2, GTF3A, GBF1, WIZ

Column: 41598_2017_5960_MOESM4_ESM.xlsx-Supplementary_Table_4-Unnamed_51
Caption: kinase substrates from PhosphoSitePlus6, we generated high, medium and low stringency consensus motifs for 3**4**  Supplementary Table 4
Genes (178): DCAF10, CENPV, LAMP1, CDK2, TRIM33, MYO15A, SRCAP, ARHGAP4, BLNK, ZMYM3, EPN1, NKX1-2, COL18A1, CDT1, MUC16, FOXA3, P2RY2, MYC, ZNF831, ASCL2, MUC5B, BRSK1, KLF16, POM121, FAM53A, NACA, NES, CNTNAP1, RREB1, TAF3, SNCAIP, NEDD4L, PXK, BRI3BP, PPP1R37, DMWD, ZNF526, B3GALT4, ZEB1, AEBP2, HOXB3, PACS2, CBARP, PIM2, ACR, GATA2, SMTN, PODXL, ZMYND15, SAMD1, SRRM2, MIXL1, COL7A1, SEZ6L2, LRFN3, PPP4R3A, TMEM132A, FIGNL2, CCDC78, PAN3, MUC4, UVSSA, SFPQ, CIC, KLHL1, FOXS1, ZNF575, KAT2A, COL4A3, RNPS1, RLIM, VEGFB, PKD2, CAVIN3, GAS2L1, USP14, BCLAF1, USP31, MAST3, TENT4B, ASTN2, ARHGEF40, AMMECR1, CNGB1, SLC6A13, WIPF1, ZPR1, ZC3H13, CACNA1A, INSM2, ARHGEF15, COL14A1, HUWE1, FZR1, PARP1, BICDL2, ARHGEF18, PPFIA3, SHANK1, GPR179, PRR12, STK32C, JMY, PRR36, SH3BP1, SYMPK, SCAF1, SPATA31G1, HCN2, FAM110A, UBL7, EPOP, SUGP1, SREBF1, AKIRIN2, TPRN, KMT2B, CPEB1, MICALL1, PRKD2, PHACTR3, OLFML2A, ZBTB4, GAS2, ARHGAP33, SSC5D, SLAIN2, SSTR1, POM121C, WNK1, NAV1, PKN3, KLF4, USP37, TTC9B, SIX2, IRS2, MCRS1, COL16A1, SMPD4, MAP3K11, SNX30, TBX15, RANBP3, MLXIPL, ZBTB45, MAMSTR, CABP4, PRRC2C, SH3KBP1, WNT6, TNKS, EIF3F, HOXC4, DRD4, YBX2, ZIC5, SYN1, FAM90A26, PABIR2, RSBN1L, FAM117A, KSR2, ADRB1, IER5L, TMEM278, SCARF2, NUTM2G, NUTM2F, PRDM2, CCDC102A, ARMC5, CELSR1, TLE2, CENPA, ZBED3, ZNF592, CCDC177

Column: 41598_2017_5960_MOESM4_ESM.xlsx-Supplementary_Table_4-Unnamed_53
Caption: kinase substrates from PhosphoSitePlus6, we generated high, medium and low stringency consensus motifs for 3**4**  Supplementary Table 4
Genes (39): UGT8, CEBPB, MRC2, PLAGL1, CELSR3, CNTRL, AGGF1, UBE4B, ANKRA2, RB1, MPRIP, LIN9, TRIM13, JUN, PGAP6, REXO1, MICAL1, CPLANE1, KIF2B, DNAJC13, CDK3, HIVEP2, FRYL, PHF21B, IL17RA, ESR1, GFRA3, RNF215, CABLES1, CDC42BPG, BAG3, LHX5, RASL11B, ATF1, JUND, TFCP2, SRRM1, PPP1R13B, PCDHGB7

Column: 41598_2017_5960_MOESM4_ESM.xlsx-Supplementary_Table_4-Unnamed_54
Caption: kinase substrates from PhosphoSitePlus6, we generated high, medium and low stringency consensus motifs for 3**4**  Supplementary Table 4
Genes (9): CDK4, JMY, PRDM2, KLHL1, LAMP1, SCAF1, NCCRP1, ZNF318, SRRM4

Column: 41598_2017_5960_MOESM4_ESM.xlsx-Supplementary_Table_4-Unnamed_55
Caption: kinase substrates from PhosphoSitePlus6, we generated high, medium and low stringency consensus motifs for 3**4**  Supplementary Table 4
Genes (108): SMTN, PRR36, PLA2G3, SCYL2, ZIC5, CACTIN, MAMSTR, SNCAIP, TBX5, ZNF750, PDZD4, ZNF526, INSM2, H1-4, MICALL1, KCNK15, MAST2, TSC2, POU2F1, KSR2, DAB1, ASIC3, PPP1R37, NCCRP1, SEZ6L2, ASAP3, SIGLEC10, EIF3F, HMGXB3, FAM53A, HS3ST4, PRDM2, MGA, KAT2A, MAP1B, KNDC1, PODXL, CNGB1, PPP1R18, PRR12, TRIL, MYC, SOX18, TNKS, PEAK1, CBFA2T3, AHCTF1, TPRN, SLX4, CDK5, AMMECR1, SSTR1, ZBTB4, POM121, ANKRD13B, ZBTB45, CCDC39, SLC2A4RG, KLHL1, IER5L, PCYT1B, SH3BP1, MAST3, UTF1, UBAP2L, DOCK1, ARHGAP4, TBX15, PPP4R3A, SHANK1, CIPC, MIXL1, SHANK3, DBX1, ACR, MAP2, SCAF1, TAMALIN, MUC5B, CDT1, KLF4, H1-2, WIPF1, ZBTB2, JMY, KIFC2, SIX2, TRARG1, CDKN2AIP, ZC3H12A, MYO15A, CABP4, PHLDB2, LMOD1, USP31, GAS2, NCOR2, CELSR1, REXO1, ARHGEF15, BICDL2, SRCIN1, CCDC177, TOGARAM1, HOXB3, SAMD1, MED13, SALL3

Column: 41598_2017_5960_MOESM4_ESM.xlsx-Supplementary_Table_4-Unnamed_57
Caption: kinase substrates from PhosphoSitePlus6, we generated high, medium and low stringency consensus motifs for 3**4**  Supplementary Table 4
Genes (98): GP1BA, RAI1, ASAP3, CHD8, ITPKA, SLC24A1, HIRA, EDC4, CIRSR, NAP1L3, FAM193B, SRCAP, MBTPS2, BCLAF1, OLIG1, CFAP97, SETD1B, TNKS, NPAS1, MAST3, NAF1, RANBP10, NKX6-1, ANKHD1-EIF4EBP3, PAX8, ATN1, NRG2, AMOT, KIF2A, NR5A1, UBAP2L, MEX3B, ABLIM1, ZEB1, CCDC177, PPP1R15A, RARG, ARHGAP33, ZBTB4, SRRM2, SOX11, PRDM2, AMMECR1, NFATC3, KLHL1, SCAF1, ACIN1, KLF12, PPRC1, ZCCHC10, NR1D1, ZNF865, CHD9, NR4A3, TNIK, HSPB7, FAM133A, CLASRP, LOXHD1, KCNMA1, EIF5, BRDT, HEG1, JCAD, MLLT3, GGN, CHIC1, SRRM4, FCHO2, TMEM245, CDK7, TMEM40, DACH1, NUP214, TNRC18, TBC1D9, RHOBTB2, OXER1, RNPS1, ZC3H4, SKIDA1, RLIM, NCCRP1, ZNF703, ZBTB2, PNN, SSC5D, CACTIN, SP110, JMY, SERTAD4, FAM133B, SETD1A, ARID4B, ARL6IP4, SCAF8, SHE, NFE2L1

Column: 41598_2017_5960_MOESM4_ESM.xlsx-Supplementary_Table_4-Unnamed_58
Caption: kinase substrates from PhosphoSitePlus6, we generated high, medium and low stringency consensus motifs for 3**4**  Supplementary Table 4
Genes (44): JMJD1C, H3C15, IL1RAPL2, SLAIN2, FAM90A22, PCDHGA10, H3-3A, LMOD2, PTPRC, HOXD3, PCDHGA5, E2F1, H3-7, R3HDM2, H3C1, UNC13C, PCDHGA4, FPGT-TNNI3K, DMP1, SMAD3, FAM131B, MCHR1, QKI, MAST1, SMAD1, CUL7, CCNH, BRD10, H3-4, CDC42BPA, NCAM1, PCDHGA1, BNC2, CDK8, STAT3, CDAN1, CXorf66, TNNI3K, CHTOP, PCDHGA11, PCDHGA6, PCDHGA2, LRRC8B, H3-5

Column: 41598_2017_5960_MOESM4_ESM.xlsx-Supplementary_Table_4-Unnamed_59
Caption: kinase substrates from PhosphoSitePlus6, we generated high, medium and low stringency consensus motifs for 3**4**  Supplementary Table 4
Genes (8): MAP3K10, MTSS2, POLR2A, SMTN, ILF3, CDK9, SUPT5H, DTX4

Column: 41598_2017_5960_MOESM4_ESM.xlsx-Supplementary_Table_4-Unnamed_61
Caption: kinase substrates from PhosphoSitePlus6, we generated high, medium and low stringency consensus motifs for 3**4**  Supplementary Table 4
Genes (110): CHD8, ZBTB4, ANKRD12, ESPL1, SALL2, MEIOSIN, SLC4A7, FAM193A, CUL7, CFAP44, CNTNAP5, HSPB7, EDC4, E2F4, MAGEC1, MLLT3, TCP11L2, MAN2A1, FGF5, NAP1L3, SHE, AXDND1, ATRX, RANBP10, NCOA7, SLF2, WIPF2, TRPM7, RLIM, ULK2, FXN, CLSPN, CCDC66, KCNMA1, CD300LG, ADGRF4, ZNF865, ANP32D, PWWP2A, SCAND3, TNKS, PRDM2, ATM, ZCCHC10, CAMTA2, OSBPL8, POU6F2, BRD2, PLXNA1, NOLC1, OLIG2, GPR153, CHMP4A, PNN, TUT4, APC2, CIC, NR4A1, FGFBP1, MPRIP, MEX3B, CASS4, BRD10, ZC3H3, MBTPS2, PPP1R12B, SCN1A, SYNE1, CCDC136, CHD9, WDR72, MYO18B, KDM3B, BRD4, ATG2B, SRRM2, NKAP, LYRM7, TNRC18, ZCCHC14, ARPP21, PACS1, CCNT2, PROSER2, ARL6IP4, LRR1, TMEM131L, BOD1L1, ADGRG6, SETD1B, RNF111, HEG1, CIRSR, NKX6-1, ALMS1, LINGO2, CBX2, EFCAB5, TBCK, EPB41L3, MBTD1, SETD1A, BICRA, CD163, UIMC1, RALGAPA1, MYOF, LRCH4, DOCK3, NEK10

Column: 41598_2017_5960_MOESM4_ESM.xlsx-Supplementary_Table_4-Unnamed_62
Caption: kinase substrates from PhosphoSitePlus6, we generated high, medium and low stringency consensus motifs for 3**4**  Supplementary Table 4
Genes (29): LPIN1, TOGARAM2, TCF20, ZC3H18, ITGB1BP2, ELAPOR2, GPATCH8, SRRM4, ZSWIM8, FRY, INCENP, SLF2, RTF1, RASAL2, CLASRP, KIF16B, SCN7A, FILIP1, DEDD2, HDGFL2, KIF18B, ARHGAP9, CHEK1, GPR153, NKAPL, PRPF40B, IKBKE, SRRM3, RRBP1

Column: 41598_2017_5960_MOESM4_ESM.xlsx-Supplementary_Table_4-Unnamed_63
Caption: kinase substrates from PhosphoSitePlus6, we generated high, medium and low stringency consensus motifs for 3**4**  Supplementary Table 4
Genes (48): ASPH, PITPNM2, RPRD2, REV1, ARHGAP35, MUC1, FBF1, ZFYVE9, CHEK2, RASD1, ABTB3, CITED2, RNF225, TNKS2, SREBF2, SLAIN2, RBM15, KRTAP4-16, MDFI, UBQLN4, TCTN1, MAGEC1, DECR2, BMP6, DCTN1, MYSM1, MAP6, SH3RF2, SLA2, WDFY3, RREB1, MUC5AC, ANKRD13D, ABLIM2, ZNF395, AGFG2, TRO, FOXD3, KIAA1614, IQCJ, ENDOD1, MLLT10, TCF3, SALL1, SSC5D, TTC28, USP31, ZBED4

Column: 41598_2017_5960_MOESM4_ESM.xlsx-Supplementary_Table_4-Unnamed_64
Caption: kinase substrates from PhosphoSitePlus6, we generated high, medium and low stringency consensus motifs for 3**4**  Supplementary Table 4
Genes (171): FOXC1, VHL, SNAPC4, MLLT3, KIF1C, NRG2, CMYA5, SHE, BRD3, NAP1L3, HDGFL2, MAGEB18, HIVEP3, DLGAP4, AGRN, CDK11A, SEL1L, KRI1, AFF3, NKTR, TRIM44, PPP1R37, BRD4, AP3B2, CNGA1, KMT2A, BAZ2B, UTP25, GBX1, TENT4A, LZTS2, RBM19, DCAF5, AFF4, KANK1, GNAS, JCAD, ESF1, JMJD6, HCN4, ZCCHC10, EHBP1L1, C2orf68, SRL, EAF2, PPIG, THOC5, AP3B1, PHLPP1, HRC, IRS1, FAM133B, FAM133A, ZNF653, CDK11B, HP1BP3, PRG4, SRRM2, RANBP10, GRIN2D, BRAF, EGR1, PLEKHF1, CHD2, CBX2, ARHGAP33, RLIM, FBXL19, EIF5, SPEG, REXO1, CLSTN2, AHDC1, MAST4, CFAP97, PRDM10, DSPP, MUC16, BICRA, MBTPS2, NKX6-1, ERICH2, EIF3C, BRPF1, KIAA0232, POU4F2, RPH3AL, RNF19B, TEX2, SH3TC2, HEG1, NOLC1, E2F4, CHD1, EIF3CL, EIF5B, DACH1, SETD1A, TCOF1, RABL6, KCNMA1, CWC22, IFT46, RRAD, SALL1, KANK3, ZNF865, NFE2L1, PPP1R12B, ZFP36L2, IBSP, LRFN2, AFF1, SMARCA4, ZNF281, PNN, SERTAD4, MLLT6, NAF1, SOX11, BRD2, ING3, CIRSR, BAZ1B, PPP1R15A, NINL, ZBTB4, EPB41L2, GOLGA7B, MBTD1, WNK1, GPALPP1, APC2, CELSR3, TNIK, CBL, PSD2, SREBF2, RMDN3, LOXHD1, FAM193B, TNRC18, NPHP1, AEBP2, EAF1, KMT5B, DYRK1A, SPEN, BCL6B, UBTF, APOBR, EDC4, TMC1, BRDT, RTF1, TMEM40, CHD9, CDC40, ARHGAP22, AFF2, MEX3B, DMKN, MEPE, ARL6IP4, PPRC1, ADAMTS18, SHLD1, BLTP1, ARPP21, ZIC2, MEIOSIN

Column: 41598_2017_5960_MOESM4_ESM.xlsx-Supplementary_Table_4-Unnamed_65
Caption: kinase substrates from PhosphoSitePlus6, we generated high, medium and low stringency consensus motifs for 3**4**  Supplementary Table 4
Genes (236): SRP68, MLLT6, TMEM70, SLC4A5, OTX1, CBL, CNOT3, CCDC85A, GPALPP1, ASPH, AFF4, CDH22, PRX, MEX3B, AATF, VWA5B2, THRA, KLF11, CCNO, OVOL2, BCAN, NFE2L1, MYBBP1A, FAM193B, KLF6, NAP1L3, AFF1, DSPP, DCAF5, ATOSB, CBX2, HLX, MAST3, SETD1A, ZNF281, SRF, FAM133B, CSF1R, PRRC2A, KCNMA1, CADPS, SPEG, KLF12, MEPE, LMTK1, LTBP3, NPM1, SMARCA4, CASC3, JUND, SOX12, RCC2, MGA, AMMECR1, SOX11, ZFC3H1, DMWD, RNPS1, NR1H2, PER1, CADPS2, ZCCHC10, SREBF2, NR1D1, MRTO4, U2SURP, SH2B1, ZBTB47, OBSCN, CFAP97, PPRC1, MBTPS2, DLX2, AEBP2, USP24, EPB41L2, VCF1, FAM193A, CHD8, MEIOSIN, ZBTB4, MUC16, SH2B2, CHIC1, CWC22, SRL, KDM6A, CHD9, SNAPC4, ACIN1, CDK11A, ARL6IP4, BRD3, UTP25, ERCC5, HOXD11, OTOF, SRRM2, MAML2, FAM133A, TBX21, USHBP1, DACH1, FOSL2, FAM9A, SRPK3, CIRSR, NCOR2, KIF1C, ZIC2, DCAF8, ZFP36L2, POU4F2, LOXHD1, JCAD, CDC40, FAM91A1, MAX, AP3B2, KLHDC10, KIF3C, NRG2, CLSTN1, PNN, DHX37, TENT4A, BCL6B, BRDT, ANKS1A, ERF, CCDC85C, KMT2A, BMS1, GOLGA7B, APC2, GATA4, JMJD6, HECW1, SLC24A1, SH3TC2, RALY, CARD10, TMEM40, NAF1, CHD1, SERTAD4, CHD2, TNFRSF1B, C2orf68, KLHL1, RANBP10, CBARP, HCN4, LMTK3, EIF5B, GORASP2, MAST4, ZNF865, ARID1B, SKIDA1, SMG5, RLIM, TMEM79, EN2, PRR12, DVL2, EDC4, AFF3, HRC, ZDHHC18, UBTF, PITPNM2, CITED2, DNMT3A, TMEM151B, TRIM44, ASXL1, SALL2, NKX6-1, SALL1, SRCAP, EAF2, MLLT3, HOXB3, BRWD1, UBAP2, YEATS2, ONECUT3, KLF4, PHRF1, TEX2, SHE, BRD4, EAF1, KIF7, CCDC106, TNIK, TNRC18, PPIG, FOXO3, GRIN2D, AFF2, AFG2B, SH3BP5L, PAX8, TCF7L1, TCOF1, SKOR1, ABHD8, NES, NPHP1, MADD, ACBD6, RTN4R, NGEF, EML3, PSD2, BHLHE22, HEG1, SPEN, CDK11B, DMKN, BRD2, ADCY5, AP3B1, INTS3, SH3PXD2A, DAXX, ARHGAP33, MN1, NOLC1, TNKS2, ERCC6, TRIO, MIDN, SUPT6H

Column: 41598_2017_5960_MOESM4_ESM.xlsx-Supplementary_Table_4-Unnamed_66
Caption: kinase substrates from PhosphoSitePlus6, we generated high, medium and low stringency consensus motifs for 3**4**  Supplementary Table 4
Genes (45): SHE, PPRC1, EPHB3, STAC2, MED13L, CEBPD, NDRG2, CLASRP, SETD1A, EIF5, NHERF4, BICD2, KCND3, BEND5, PHF1, BRD2, MUC4, KLHL1, RNPS1, AMMECR1, CASZ1, NABP2, SRRM4, ZNF592, PRDM2, ZFPM1, KLF16, ZC3H18, SERTAD4, ARX, HOXB3, SPATS2, ARHGAP10, WDR44, ACIN1, BAG3, ZFP28, NFE2L1, SMTN, LSM11, ZBTB4, NCOA7, SCAF1, SNCAIP, TOPORS

Column: 41598_2017_5960_MOESM4_ESM.xlsx-Supplementary_Table_4-Unnamed_67
Caption: kinase substrates from PhosphoSitePlus6, we generated high, medium and low stringency consensus motifs for 3**4**  Supplementary Table 4
Genes (7): APC, NFE2L1, RLIM, RELA, ZBTB4, LRP6, SHE

Column: 41598_2017_5960_MOESM4_ESM.xlsx-Supplementary_Table_4-Unnamed_69
Caption: kinase substrates from PhosphoSitePlus6, we generated high, medium and low stringency consensus motifs for 3**4**  Supplementary Table 4
Genes (109): DCAF5, RANBP10, PPRC1, CBX2, EIF5B, ANAPC15, NAF1, ARHGAP33, HEG1, MYBBP1A, TNIK, UBTF, CENPB, ERICH2, PPP1R37, SETD1A, ATN1, ZCCHC10, RTF1, LOXHD1, BRPF1, SHE, SPEN, EDC4, NOTCH2, GPALPP1, CDK11A, FAM133A, PLCB1, EPB41L2, TEX2, NRG2, BRD3, AP3B1, IFT46, HLX, NUCLEOLIN, NFE2L1, PRDM10, HP1BP3, E2F4, CDC40, TCOF1, BRD4, KRI1, TRIM44, SNAPC4, MLLT3, CHD1, TONSL, AFF1, RLIM, FAM133B, GTF2F1, TNRC18, DAXX, SREBF2, NPHP1, EAF2, NAP1L3, AFF2, CHD8, FAM9A, KMT2A, TMEM40, AFF4, NOLC1, ANKRD11, KANK1, AFF3, ARL6IP4, CHD9, BOP1, BRD2, SMG5, FAM193B, BCL6B, MEX3B, ZBTB4, EAF1, MBTPS2, DSPP, ESF1, SKIDA1, UTP25, BRDT, JMJD6, SMARCA4, DACH1, GTF2E1, LMTK1, CLSTN2, CDC25B, HDGFL2, BAZ1B, JCAD, ZNF865, CIRSR, ARID4B, RBM19, HERC2, MEIOSIN, CDK11B, PPIG, CSNK2A1, KCNMA1, AP3B2, SRRM2, CWC22

Column: 41598_2017_5960_MOESM4_ESM.xlsx-Supplementary_Table_4-Unnamed_70
Caption: kinase substrates from PhosphoSitePlus6, we generated high, medium and low stringency consensus motifs for 3**4**  Supplementary Table 4
Genes (5): PIEZO2, CDC37, CSNK2A2, DHX37, CCDC27

Column: 41598_2017_5960_MOESM4_ESM.xlsx-Supplementary_Table_4-Unnamed_74
Caption: kinase substrates from PhosphoSitePlus6, we generated high, medium and low stringency consensus motifs for 3**4**  Supplementary Table 4
Genes (63): RBM27, COBLL1, SRSF12, KIF3A, ABL1, RBM17, PTPN1, UBR4, DMTN, MARK1, RCAN2, USP7, CCNT2, RNPS1, VSX1, CARMIL1, PRP4K, ZNF326, SCAF11, RASGRP3, WAPL, PLEKHM2, SIPA1L1, MUC17, BUD13, LIMCH1, ACBD5, PHF3, UBL7, RHOT1, FMN1, THRAP3, SLC20A1, ANKRD11, TAB3, OSMR, FTCD, POU2F1, KDF1, PACS1, CLK1, C8orf48, IRS4, AIDA, ADGRG4, PERM1, DMRTC2, PKP4, PLPP2, IGFBP3, SCG2, TTF1, MAML2, CEP170B, NFIB, PCF11, TTC28, NAA35, OR9Q2, AFF1, ANKRD34B, HP1BP3, BCLAF1

Column: 41598_2017_5960_MOESM4_ESM.xlsx-Supplementary_Table_4-Unnamed_82
Caption: kinase substrates from PhosphoSitePlus6, we generated high, medium and low stringency consensus motifs for 3**4**  Supplementary Table 4
Genes (5): TG, DAPK3, MYL12B, MYL12A, MYL9

Column: 41598_2017_5960_MOESM4_ESM.xlsx-Supplementary_Table_4-Unnamed_83
Caption: kinase substrates from PhosphoSitePlus6, we generated high, medium and low stringency consensus motifs for 3**4**  Supplementary Table 4
Genes (10): MYL9, MYL12A, MYL12B, MAP2K4, H3-7, H3-4, H3C15, H3-5, H3-3A, H3C1

Column: 41598_2017_5960_MOESM4_ESM.xlsx-Supplementary_Table_4-Unnamed_84
Caption: kinase substrates from PhosphoSitePlus6, we generated high, medium and low stringency consensus motifs for 3**4**  Supplementary Table 4
Genes (74): ATRIP, CDK13, ZFHX2, PRSS38, RC3H2, NIBAN1, GAB3, DUSP7, POU2F2, PPP1R13B, DTHD1, ZNF775, PLEKHA7, NKX6-1, MRTFA, RYK, C1orf198, EDA, PCNX3, KAT6B, PRKDC, DMWD, HOXB2, MTNAP1, ZNF839, HNF4A, NCOA5, IGDCC3, FBXO42, CELSR1, KLF12, NUP88, ATXN7L1, LIMD1, RBM44, TRPC1, HOXB3, RLIM, LTBP4, PHF21B, CEBPB, PPFIA3, NISCH, BRAF, SETD2, TRPM4, NHSL3, FOXC2, SNPH, SSRP1, KLHL1, TBC1D25, TSC22D4, MROH5, GAS2, MUC5B, MUC16, KMT2A, TNIK, GGA3, PPP1R37, PACS2, SETD1A, NBEAL2, SMTN, CEP68, PHF2, GDF2, TRMU, ZBTB22, SCAF1, VPS9D1, ARID1A, CFAP54
